Paper: PMC11096748
Gene lists read by software from the paper's tables and supplementary files (Rummagene). Names were converted to human gene symbols, whatever the organism studied; row order is not kept.

Column: mmc1.xlsx-Table_S1-Unnamed_1
Genes (24): IL5, IL17A, CSF3, CCL27, CRP, VEGFA, TNFSF10, IL7, IL13, CSF1, HGF, IL18, IL2, IL10, CCL2, IL6, SAA1, CCL7, CCL5, MIF, IL9, IL4, CXCL9, KITLG

Column: mmc1.xlsx-Table_S5-Unnamed_1; mmc1.xlsx-Table_S8-Unnamed_1
Genes (24): IL5, IL18, IL7, IL9, IL4, IL13, MIF, CSF1, KITLG, TNFSF10, CCL2, VEGFA, IL6, HGF, CCL27, CSF3, CCL5, CXCL9, IL1RN, IL2, CRP, IL17A, IL10, CCL7

Column: mmc1.xlsx-Table_S6-Unnamed_1
Genes (17): MIF, IL10, CSF1, IL9, CCL7, IL4, CCL5, CCL27, IL2, CXCL9, CRP, HGF, IL6, IL5, IL7, IL1RN, IL13
